Paper: PMC6676651
Gene lists read by software from the paper's tables and supplementary files (Rummagene). Names were converted to human gene symbols, whatever the organism studied; row order is not kept.

Column: ol-18-03-2955.nxml--Gene_symbol
Caption: The abbreviations, official full names, and synonyms for these hub genes are shown in **Table III**  Abbreviations, official full names and synonyms for the 26 hub genesTNCPLOD2COL3A1IL1BCOL12A1COL5A2MMRN1IL8PLAUPLAURECM1SERPINE1MMP9TIMP1COL10A1CXCL12COL6A3MMP1PTGS2PLOD1MMP13SPP1SERPINA1CFDMMP3SPARC
Genes (26): CFD COL10A1 COL12A1 COL3A1 COL5A2 COL6A3 CXCL12 CXCL8 ECM1 IL1B MMP1 MMP13 MMP3 MMP9 MMRN1 PLAU PLAUR PLOD1 PLOD2 PTGS2 SERPINA1 SERPINE1 SPARC SPP1 TIMP1 TNC
